Paper: PMC8261504 (part 93 of 183)
Source: Rummagene, which extracts columns of genes from supplementary tables. Genes are given as human symbols even where the study used another organism, and not in the table's order.

Column: ADVS-8-2101458-s006.xlsx-S_Table_8_1_TCGA-Unnamed_50
Caption: Supporting Table 8.1  Click here for additional data file
Genes (2128): A1CF, AARS1, AASS, ABCA4, ABCA5, ABCA8, ABCB1, ABCB4, ABCC1, ABCC4, ABCE1, ABCG1, ABHD4, ABLIM1, ABLIM3, ABRAXAS1, ABT1, ACAA1, ACAA2, ACACA, ACAD9, ACADL, ACAN, ACAT1, ACKR3, ACO2, ACOT2, ACSL1, ACSL4, ACTB, ACTG1, ACTR2, ACTR3, ADAM15, ADAM8, ADAMTS14, ADAMTS20, ADCY3, ADCY4, ADD3, ADGRE2, ADH6, ADIPOQ, ADISSP, ADM, ADORA3, ADRA1A, ADRB2, AEBP1, AEBP2, AFDN, AGL, AGPS, AGTRAP, AGXT, AHCTF1, AHCY, AHCYL1, AHNAK2, AIF1L, AIFM2, AIMP2, AK1, AK4, AKAP12, AKNA, AKR1C1, AKT1S1, AKT2, AKTIP, ALAD, ALB, ALDH18A1, ALDH3A1, ALDH6A1, ALDH7A1, ALK, ALOX5AP, ALPL, AMD1, AMT, ANAPC4, ANAPC5, ANGPTL4, ANKDD1A, ANKRD36, ANKRD55, ANP32E, ANXA1, ANXA11, ANXA2, AP2A2, AP2B1, AP2S1, AP4E1, APAF1, APBB2, APEX1, APH1B, APLP2, APOA4, APOA5, APOBEC1, APOL2, APP, APPL1, APPL2, AQP11, AR, ARF1, ARF3, ARFGEF1, ARFGEF2, ARFGEF3, ARG1, ARG2, ARHGAP35, ARHGAP42, ARHGDIB, ARHGEF12, ARHGEF6, ARHGEF9, ARIH2, ARMCX2, ARRB1, ARRB2, ARSF, ASAH1, ASB10, ASCL1, ASF1A, ASF1B, ASH2L, ASIC1, ASNS, ASNSD1, ASPH, ASPM, ASS1, ATF1, ATF3, ATF4, ATF5, ATF7IP2, ATG7, ATMIN, ATP1B2, ATP2A2, ATP2B2, ATP2B3, ATP5F1D, ATP5MC3, ATP5PB, ATP6V0D2, ATP6V0E2, ATP6V1G1, ATP8B2, AURKA, AURKAIP1, AWAT1, AXIN1, AXL, B2M, B3GAT1, BACH2, BAG1, BAIAP2, BAK1, BAP1, BASP1, BAX, BBIP1, BCAR3, BCAT1, BCL2, BCLAF1, BCOR, BDNF, BEGAIN, BHLHE40, BHMT, BICRAL, BIN1, BIRC3, BLM, BMAL1, BMERB1, BMI1, BMP15, BMP2K, BMP7, BMPR2, BMX, BOP1, BRCA1, BRCA2, BRINP3, BST2, BTBD10, BTLA, BTN2A1, BTRC, BUB1, BUB1B, C1R, C1S, C3orf52, C4B, C4BPB, C5orf22, CA1, CA12, CA4, CABP1, CACHD1, CACNA1C, CACNA1D, CACNB4, CACNG4, CADM1, CADPS, CALB1, CALHM6, CALM1, CALR, CAMK2A, CAMK2B, CAMK2D, CAMK4, CAMLG, CAMP, CANT1, CAPN2, CAPN5, CARNMT1, CARS2, CASP1, CASP4, CASP6, CASP7, CASQ2, CAT, CAV1, CBL, CBLB, CBX5, CBY1, CCDC138, CCDC170, CCDC32, CCDC34, CCDC47, CCDC80, CCDC85B, CCHCR1, CCL11, CCL16, CCL20, CCL21, CCL3L1, CCL5, CCN1, CCN5, CCNA2, CCNB1, CCNB1IP1, CCNB2, CCND1, CCND2, CCND3, CCNE1, CCNE2, CCNF, CCNG1, CCNH, CCNI, CCNJL, CCNT1, CCNT2, CCR1, CCR4, CCR7, CCT3, CCT5, CCT8, CD14, CD200, CD24, CD28, CD302, CD34, CD3D, CD3G, CD44, CD48, CD55, CD59, CD68, CD72, CD81, CD86, CD9, CDC14B, CDC20, CDC25A, CDC25C, CDC42, CDCA3, CDCA4, CDCA7, CDH2, CDK1, CDK19, CDK2, CDK2AP2, CDK6, CDKN1A, CDKN1C, CDO1, CDS1, CDSN, CDV3, CEACAM7, CEBPA, CEBPB, CEBPD, CENPA, CENPF, CENPM, CENPP, CEP170, CEP170B, CEP43, CEPT1, CERS6, CERT1, CFAP58, CFD, CFHR1, CHAF1B, CHD1, CHD7, CHEK2, CHI3L2, CHIC2, CHKA, CHMP2A, CHN2, CHP2, CHRNG, CHST1, CHST12, CHST2, CHST5, CHST7, CIITA, CILK1, CIRBP, CISD1, CISD2, CKAP2, CKS1B, CLC, CLCA2, CLCF1, CLDN11, CLDN17, CLDN18, CLDN4, CLDN5, CLDND2, CLEC11A, CLEC12B, CLEC2B, CLIC4, CLK2, CLOCK, CLU, CMBL, CMKLR2, CMPK1, CNIH4, CNKSR3, CNN1, CNOT11, CNOT9, CNTF, CNTFR, COBLL1, COCH, COIL, COL14A1, COL1A2, COL4A1, COL4A2, COL4A4, COL4A5, COL4A6, COL5A1, COL6A1, COL6A2, COL7A1, COL9A3, COLEC10, COLGALT2, COMMD6, COMT, COPG1, COPS3, COPS8, COQ3, CORO1C, COTL1, COX5B, COX6A1, COX6B1, COX7B, CPAP, CPD, CPEB3, CPNE9, CPSF1, CPT2, CRADD, CRAT, CREB1, CREB3, CREBBP, CREBRF, CREBZF, CREM, CRIM1, CRISP3, CRLF1, CRLS1, CRY1, CRYAB, CS, CSGALNACT1, CSGALNACT2, CSN2, CSNK2A1, CST3, CTDSP2, CTDSPL, CTF1, CTNNB1, CTNNBL1, CTPS1, CTSG, CTSK, CTSS, CTSV, CTSZ, CUL1, CUL2, CUL5, CUL9, CUX1, CUX2, CX3CR1, CXCL3, CXCL5, CXorf38, CYCS, CYFIP2, CYLD, CYP17A1, CYP1B1, CYP26C1, CYP27B1, CYP2B6, CYP39A1, CYP3A5, CYP4X1, CYP7B1, CYREN, DAB2, DACT2, DAPP1, DAXX, DBP, DCAF13, DCAKD, DCLRE1C, DCST1, DCT, DCTN4, DCTPP1, DDB1, DDB2, DDC, DDIT3, DDX17, DDX41, DEFA3, DEFB104B, DEFB134, DESI2, DGKI, DHCR24, DHDDS, DHPS, DHRS3, DHTKD1, DHX9, DIPK1A, DKK1, DLC1, DLG1, DLGAP4, DLGAP5, DLL3, DLST, DLX4, DLX6, DMAC2L, DMD, DNAAF2, DNAAF3, DNAJA1, DNAJA3, DNAJA4, DNAJB2, DNAJB9, DNAJC19, DNAJC4, DNASE2B, DNM1, DNM1L, DNM3, DOCK11, DOCK4, DOCK6, DPM2, DPY19L1, DPYD, DRAM1, DRC10, DRD3, DSEL, DSG1, DSG2, DSG3, DTD2, DTL, DTX3L, DUS2, DUSP1, DUSP12, DUSP2, DUSP5, DUSP7, DUSP9, DVL1, DVL2, DYNC1H1, DYNC1I2, DYNC2I2, DYNLT3, DYNLT5, DYRK2, E2F2, ECH1, ECRG4, EDA, EDIL3, EDN1, EDN3, EDNRA, EDNRB, EEF1A1, EEF1A2, EEF2, EEIG1, EFEMP1, EGF, EGFL7, EGFLAM, EGFR, EGR2, EGR4, EHF, EHHADH, EID1, EID2, EIF1, EIF1AX, EIF1B, EIF2AK2, EIF2S2, EIF3A, EIF3F, EIF3H, EIF3J, EIF3L, EIF4A2, EIF4A3, EIF4E1B, EIF4EBP1, EIF5A2, ELAPOR1, ELL2, ELP6, EMILIN1, EMP1, EMP3, ENC1, ENPP2, ENTPD4, ENY2, EP300, EPB41L4A, EPHA4, EPHX1, EPOR, EPRS1, EPS8L2, ERBB2, ERCC6L, ERI3, ERICH5, ESD, ETS2, EVI2A, EWSR1, EXO1, EXOSC3, EXOSC7, EXOSC9, EZR, F10, F2R, F9, FAAP100, FABP1, FABP3, FABP4, FABP5, FADS1, FAIM2, FAM107B, FAM124A, FAM169A, FAM174B, FAS, FAXC, FBLN5, FBN1, FBXO38, FBXO42, FBXW7, FCGR1A, FCGR2A, FCHO1, FEN1, FES, FEZ2, FGF10, FGF13, FGF17, FGF2, FGF4, FGF7, FGF9, FGFR2, FGFR4, FGG, FGL2, FGR, FKBP14, FKBP2, FKBP4, FKRP, FLII, FLNC, FLOT2, FLRT2, FLT1, FLT3, FN1, FOS, FOSL2, FOXD2, FOXG1, FOXL2, FOXO1, FOXO3, FOXO4, FOXP1, FRAS1, FRMD4A, FSAF1, FSHR, FST, FUBP3, FYN, FZD1, FZD10, FZD2, FZD3, G0S2, G3BP2, GAB1, GABARAP, GABBR1, GABBR2, GABRA3, GABRP, GAD1, GADD45A, GADD45B, GAL3ST4, GALK1, GALM, GALNT10, GAP43, GAPDH, GAS2L1, GATA3, GBA1, GBP1, GBP4, GBP7, GCLC, GCN1, GCNT2, GDF10, GDF5, GDI2, GDNF, GEM, GEMIN2, GEMIN6, GFI1, GFPT2, GGA2, GGH, GHR, GIMAP8, GINS2, GJA1, GJB1, GJC1, GK, GK2, GLMN, GLP1R, GLRX, GLS2, GMPPB, GMPR, GNA15, GNAI1, GNAS, GNAZ, GNB1, GNG11, GNG12, GNG13, GNG2, GNG4, GNG5, GNG7, GNPAT, GNS, GOLGA7, GOLM1, GOSR2, GP1BB, GPAM, GPC1, GPC2, GPC3, GPD1L, GPR153, GPR37, GPR39, GPR87, GPRASP1, GPRC5B, GPSM2, GPT, GRB10, GRB2, GRB7, GREM2, GRHL2, GRK5, GRK7, GRN, GRSF1, GSK3A, GSK3B, GSN, GSS, GSTM2, GSTT2, GTF2A1, GTF2H2, GTF2H4, GTPBP1, GYG1, GZMA, GZMK, H1-2, H1-5, H2AC6, H2AX, H2AZ2, H2BC13, H2BC21, H3C13, H4C5, H4C8, H6PD, HADHA, HAP1, HARS2, HAS2, HAT1, HAVCR2, HBA1, HBB, HCK, HCLS1, HCST, HDAC10, HDAC4, HDC, HECTD4, HELLS, HEPH, HEXIM1, HGF, HGFAC, HHLA1, HIBADH, HIF1A, HILPDA, HINT3, HIPK1, HIRIP3, HIVEP2, HK2, HLA-C, HLA-DMA, HLA-DPB1, HLA-DQA1, HLA-DQB1, HLA-DRB4, HLA-DRB5, HLA-E, HLX, HMGA1, HMGB3, HMGCS1, HMGCS2, HMGN1, HMX1, HNF1B, HNMT, HNRNPA2B1, HNRNPA3, HNRNPAB, HNRNPC, HNRNPH1, HOOK1, HOXB9, HOXC9, HOXD9, HPGD, HPGDS, HRAS, HS3ST2, HSD11B2, HSD17B14, HSD3B2, HSD3B7, HSF1, HSPA13, HSPA1B, HSPA5, HSPA8, HSPB8, HSPD1, HSPE1, HSPH1, HTRA3, HYAL3, IARS1, ICAM1, ICAM2, ICAM4, ICE1, ID1, ID2, ID3, IDO1, IER2, IER3, IER3IP1, IFI44, IFITM1, IFITM2, IFITM3, IFNA13, IFNA21, IFNA5, IFNB1, IFRD1, IGF1R, IGF2BP3, IGF2R, IGFBP1, IGFBP2, IGFBP3, IGFBP4, IGFBP5, IGFBP6, IGFBP7, IGSF3, IKBKB, IKBKG, IKZF2, IL12RB2, IL13, IL17RE, IL18, IL1R2, IL1RN, IL24, IL2RA, IL33, IL4R, IL5, IL5RA, IL6, ILDR2, ILF2, IMP3, IMPACT, IMPDH1, INHBA, INS, INSL3, INSR, INTS8, INTS9, IP6K1, IPCEF1, IQCK, IQSEC1, IRF4, IRF7, IRS1, IRX4, ISG15, ISG20, ISLR, ISYNA1, ITGA1, ITGA4, ITGA5, ITGA9, ITGAM, ITGB1, ITGB3, ITGB7, ITGB8, ITM2B, ITM2C, ITPK1, ITPKA, ITPR1, ITPR2, ITPR3, ITPRIPL2, ITSN1, ITSN2, JADE2, JAG1, JAK1, JAML, JMJD7-PLA2G4B, JUN, KANSL1L, KAZALD1, KBTBD2, KCNA10, KCNE5, KCNH1, KCNMA1, KCNQ5, KCTD3, KDELR2, KDM4B, KDM5B, KDM5D, KDSR, KHNYN, KHSRP, KIF11, KIF14, KIF20A, KIF22, KIF2C, KIF3A, KIF5A, KIFAP3, KIFC1, KIR2DS1, KIRREL1, KLC4, KLF10, KLF13, KLF5, KLF6, KLHDC7A, KLHL1, KLK1, KLK10, KLK9, KMO, KPNA4, KPNB1, KRAS, KRT14, KRT23, KRT36, KRT6B, KRT7, KRTCAP2, KYNU, LAMB1, LAMC1, LAMP1, LAMP3, LAMP5, LAPTM5, LAT, LATS1, LAX1, LBH, LCK, LCN2, LCP1, LEPR, LGALS1, LGALS3, LGALS3BP, LGALS8, LGALS9, LGR4, LHFPL6, LIF, LIFR, LIG1, LILRB5, LIM2, LIN28B, LIPA, LIPF, LITAF, LIX1, LMBRD1, LMLN, LMNB1, LMNB2, LMO2, LMTK2, LONP1, LPAR2, LPAR6, LPL, LPXN, LRAT, LRG1, LRP1, LRRC10, LRRC14, LRRC8E, LRRFIP1, LRRTM3, LSM12, LSM4, LSM5, LSM6, LSM7, LTA, LTB, LTBP1, LTBP3, LUZP4, LXN, LY6E, LY86, LYN, LYPD1, LYRM2, M6PR, MAFF, MAFK, MAGEA10, MAGOH, MAML3, MAN1C1, MAN2A1, MAN2A2, MAN2B1, MAP1A, MAP2K1, MAP2K3, MAP2K6, MAP3K1, MAP3K10, MAP3K7, MAP3K8, MAPK1, MAPK10, MAPK15, MAPK3, MAPK8, MAPK8IP3, MAPKAP1, MAPKAPK2, MAPT, MAST3, MAT2B, MATK, MATN2, MCM10, MCM4, MCM6, MCM8, MCTS1, MDH1, MDH2, MDM2, MECOM, MED13L, MED21, MED4, MED6, MEGF6, MEI1, MEP1B, MEPCE, MERTK, METRNL, METTL16, MEX3C, MFAP4, MGAM, MGAT4B, MGLL, MGP, MGST1, MICB, MIF, MIF4GD, MIPOL1, MITF, MKI67, MLEC, MLH1, MLKL, MLLT3, MMP1, MMP10, MMP12, MMP3, MMP8, MNAT1, MND1, MNDA, MNT, MOAP1, MORF4L2, MOV10L1, MPHOSPH9, MPI, MPO, MPP3, MPST, MPV17, MR1, MRE11, MREG, MRPL11, MRPL19, MRPL49, MRPS12, MRPS25, MRPS26, MS4A1, MS4A6A, MSH5, MSR1, MSRB3, MSX2, MT1E, MTHFD1, MTM1, MTSS1, MTUS1, MTX2, MUC1, MUC5B, MVK, MVP, MXRA8, MYBBP1A, MYBL2, MYC, MYEF2, MYH10, MYL1, MYL2, MYL9, MYMK, MYO18A, MYO5C, MYO6, MYOG, MYT1, N4BP1, NAA10, NAALAD2, NACC2, NADK, NAP1L4, NAP1L5, NASP, NAT1, NAV1, NAV2, NCAPD2, NCAPD3, NCK1, NCKAP1L, NCKIPSD, NCMAP, NCOA3, NCOA5, NCOR1, NCOR2, NDC1, NDFIP1, NDRG1, NDUFA2, NDUFA3, NDUFA7, NDUFB3, NDUFB8, NECTIN2, NEK10, NEK2, NELFCD, NEUROG1, NFAT5, NFATC2, NFATC3, NFE2L2, NFIC, NFKB1, NFKBIB, NFKBIL1, NFKBIZ, NFX1, NFYB, NGFR, NID2, NIF3L1, NIN, NME2, NME4, NMRK2, NMU, NNAT, NOAZFP, NOL3, NOTCH4, NOX1, NPC1, NPC2, NPM1, NR2F1, NR3C2, NR4A1, NRAS, NRG1, NRIP1, NRXN2, NSD2, NSD3, NSFL1C, NSG1, NT5DC2, NTN4, NTNG1, NUAK1, NUDT11, NUP205, NUP54, NUP93, NUPR1, NUTF2, OAS2, OAS3, OASL, OAT, OBSL1, OCEL1, OGDHL, OGFRL1, OLFML2B, OLIG2, ONECUT1, OPN3, OPRM1, OR14C36, OR1C1, OR51B4, OR6C70, OR9A2, ORC6, OTULINL, OTX2, OVOL1, OXCT1, OXR1, OXTR, P2RY2, P4HA2, P4HA3, P4HB, PABIR2, PAFAH1B1, PAICS, PAK1, PAK4, PAK6, PALLD, PAOX, PAPOLA, PARK7, PARM1, PARP1, PASK, PAX9, PBX2, PBXIP1, PCBP2, PCCB, PCDH1, PCDH7, PCDHB11, PCDHB14, PCDHGA8, PCDHGB7, PCF11, PCLAF, PCNT, PCNX2, PCP2, PCSK7, PCYT2, PDCD4, PDE11A, PDE3B, PDE6D, PDGFA, PDGFC, PDGFD, PDGFRA, PDGFRB, PDGFRL, PDHB, PDIA4, PDK4, PDS5B, PDSS2, PDX1, PDZK1, PEBP1, PECAM1, PEG3, PELI1, PERP, PEX19, PEX5, PFKFB3, PFKP, PGD, PGK1, PGM1, PGP, PGPEP1, PGR, PGRMC2, PHB1, PHC1, PHF7, PHGDH, PHLDA1, PHLDA2, PHTF2, PHYHD1, PIERCE1, PIGU, PIK3C3, PIK3CA, PIK3CB, PIK3CD, PIK3R1, PIK3R2, PIK3R5, PILRA, PIM2, PIP, PIP4P1, PIP5K1B, PIP5K1C, PITX2, PKIA, PKIG, PLA2G2E, PLA2G3, PLA2G4A, PLA2G4B, PLA2G5, PLA2G6, PLAAT1, PLAG1, PLAT, PLCB1, PLCB2, PLCB3, PLCL2, PLD1, PLEC, PLEK, PLEKHA5, PLEKHA6, PLEKHB1, PLEKHG2, PLEKHH2, PLPPR3, PLTP, PLXNB2, PMAIP1, PMEPA1, PNOC, PNP, POF1B, POFUT2, POGLUT1, POLE, POLI, POLM, POLR2H, POLR2I, POMC, PON3, PPARGC1A, PPBP, PPIA, PPIB, PPP1CC, PPP1R12A, PPP1R12C, PPP1R2, PPP2CA, PPP2CB, PPP2R1A, PPP2R1B, PPP2R2B, PPP2R2C, PPP2R5D, PPP5C, PRAF2, PRAG1, PRDM1, PRDM13, PRDM8, PRDX4, PRDX6, PRELID2, PRF1, PRG2, PRIM1, PRIM2, PRKAA2, PRKAB2, PRKACA, PRKACB, PRKACG, PRKAG2, PRKAR2B, PRKCA, PRKCD, PRKCE, PRKCG, PRKCI, PRKDC, PRKX, PRODH2, PROKR2, PROM1, PRPS1, PRSS16, PRSS21, PSAP, PSD3, PSEN2, PSIP1, PSKH1, PSMA2, PSMA3, PSMA5, PSMA6, PSMA7, PSMB10, PSMB2, PSMB5, PSMB8, PSMB9, PSMC3, PSMC3IP, PSMC4, PSMC6, PSMD1, PSMD10, PSMD11, PSMD14, PSMD2, PSMD3, PSMD4, PSMD5, PSMD6, PSMD7, PSMD8, PSMD9, PSTPIP1, PTBP3, PTCH1, PTGDR2, PTGS2, PTHLH, PTK2B, PTP4A3, PTPA, PTPDC1, PTPN11, PTPN12, PTPN14, PTPRC, PYCARD, PYGB, PYGM, PYY, QDPR, QKI, QSOX1, RAB11A, RAB11B, RAB13, RAB17, RAB27A, RAB2B, RAB31, RAB38, RAB3D, RAB9A, RAC1, RACGAP1, RAD21, RAD23A, RAD51AP1, RAMP1, RANBP10, RANBP2, RAP1B, RAP2C, RAPGEF5, RARA, RARG, RASA1, RASGRF1, RASGRP1, RASGRP3, RASIP1, RASL10A, RASSF5, RB1CC1, RBBP4, RBCK1, RBFOX2, RBL2, RBM15B, RBM48, RBM5, RBM8A, RBMS1, RBMX, RCAN1, RCBTB2, RCC2, RCL1, RCN2, RDH11, RDH5, REEP1, RESF1, RETREG1, REXO2, RFC2, RFC3, RFC4, RFC5, RGCC, RGMB, RGS10, RGS2, RGS4, RHOB, RHOBTB1, RHOBTB3, RHOC, RHOG, RHOQ, RHPN2, RIN2, RLIM, RNASE6, RNASEH1, RNF166, RNF175, RNF19B, RNF220, RNPEPL1, ROCK2, ROR1, RORA, RPA3, RPGRIP1, RPL10, RPL12, RPL14, RPL27A, RPL3L, RPL5, RPL7A, RPS10, RPS12, RPS13, RPS16, RPS17, RPS19, RPS20, RPS27, RPS5, RPS6KA1, RPS6KB2, RPS9, RRAGC, RRAS, RRAS2, RRBP1, RRM1, RRP1B, RSAD1, RTN1, RTN4, RXRA, RXRG, RYK, S100A1, S100A2, S100A4, S100P, S100PBP, S1PR5, SAA1, SACK1C, SAFB, SAMD13, SAMD9L, SAMHD1, SART3, SATB2, SCAP, SCHIP1, SDC1, SDC2, SEC11A, SEC23B, SEC24A, SEC61A1, SEC62, SEL1L3, SELENBP1, SELENOP, SELENOW, SELPLG, SEMA3C, SEMA6A, SERP1, SERPINA1, SERPINA3, SERPINA9, SERPINB1, SERPINB2, SERPINB6, SERPINB7, SERPINB8, SERPIND1, SERPINF1, SERPINH1, SESN2, SET, SF3B3, SFTPD, SGK1, SGMS1, SGO2, SH2B1, SH2D2A, SH3BP5, SH3D19, SH3GL2, SH3PXD2B, SH3TC1, SHC1, SHC3, SHC4, SIGMAR1, SIK1, SIRPA, SIRT1, SIX4, SKA2, SKP1, SKP2, SLC11A2, SLC1A4, SLC1A7, SLC22A1, SLC22A15, SLC24A1, SLC25A18, SLC25A25, SLC2A4, SLC36A2, SLC38A10, SLC38A2, SLC39A6, SLC43A3, SLC44A5, SLC4A8, SLC4A9, SLC5A5, SLC5A6, SLC6A12, SLC6A15, SLC6A5, SLC6A8, SLC7A5, SLC7A8, SLC8A1, SLC8A3, SLC9A6, SLCO1A2, SLCO1B3, SLCO2B1, SLFN12L, SLIT2, SMAD3, SMAD6, SMARCC1, SMARCC2, SMC1A, SMC2, SMIM7, SMOC2, SMPD2, SMYD3, SNAI1, SNRPA, SNRPA1, SNRPB, SNRPD1, SNRPG, SNX4, SOCS1, SOCS2, SOCS3, SOD1, SOD2, SORD, SORL1, SOS1, SOX10, SOX11, SOX21, SOX8, SP1, SP100, SP110, SPACA1, SPAG5, SPARC, SPATA16, SPATA2, SPC24, SPDL1, SPEG, SPEN, SPINT1, SPNS3, SPP1, SPRR1B, SPRY1, SPRY2, SPTAN1, SPTLC2, SQSTM1, SREBF1, SRGN, SRSF2, SRSF7, SRXN1, SSB, SSBP2, SSR1, SSTR3, ST6GALNAC2, ST8SIA2, ST8SIA4, STAM, STAR, STARD10, STAT1, STAT2, STAT3, STAT5A, STAT5B, STBD1, STEAP1, STEAP2, STIMATE, STK17A, STK24, STOM, STON1, STRBP, STX16, STXBP1, STXBP2, SUB1, SULT2A1, SUPT20H, SUPV3L1, SUSD6, SV2B, SYCP1, SYK, SYMPK, SYNC, SYNE3, SYNGR2, SYP, SYPL1, TAB1, TAC1, TACO1, TACR1, TAF12, TAF7, TAF9, TAGLN, TAL1, TAP1, TAPBP, TARP, TAS2R39, TAT, TBC1D8B, TBCA, TBP, TBPL1, TBX22, TBX3, TCEA1, TCEANC, TCF20, TCF25, TCP1, TDO2, TDRD1, TDRD3, TDRD7, TEAD1, TEC, TENM4, TERF1, TERF2, TESC, TESK1, TF, TFAP2A, TFAP2C, TFCP2L1, TFDP1, TFEB, TFR2, TGFB2, TGFBI, TGM5, THBS1, THBS2, THEMIS2, THUMPD1, TIFA, TIMCC, TIMM17A, TIMM23, TIMP2, TIMP3, TIPARP, TK1, TLR2, TLR8, TM4SF1, TMED10, TMED2, TMEM121B, TMEM132C, TMEM164, TMEM45B, TMEM51, TMEM65, TMEM97, TMSB15B, TMTC2, TNFAIP1, TNFAIP8, TNFRSF11B, TNFRSF18, TNFRSF1A, TNFRSF21, TNFSF11, TNFSF4, TNFSF9, TNNT2, TNPO1, TNRC6A, TNXB, TOB1, TOE1, TOLLIP, TOM1L1, TOP2A, TOX3, TPBG, TPM1, TPP2, TPX2, TRAF1, TRAF3, TRAF4, TRAF6, TREX1, TRIB1, TRIB2, TRIB3, TRIM13, TRIM24, TRIM27, TRIM47, TRIM9, TRIP10, TRIP11, TRIP13, TROAP, TRPS1, TSC22D3, TSFM, TSNARE1, TSNAX, TSPAN14, TSPAN5, TSPAN6, TSPYL5, TTC17, TTC39A, TTLL4, TTLL7, TTN, TTYH3, TUBA1A, TUBA4A, TUBB2A, TUBB2B, TUBB3, TUBD1, TUBGCP2, TULP3, TUSC1, TWIST1, TXNDC12, TXNIP, TYSND1, U2AF1, UBA7, UBAP2, UBC, UBE2C, UBE2D3, UBE2I, UBE2L6, UBOX5, UBXN10, UBXN11, UCHL5, UCP2, UFC1, UGCG, UGP2, UGT1A4, UGT1A6, UGT1A8, UGT2B10, UGT2B7, UHRF1, UNC13D, UNC5B, UPP1, URI1, USH2A, USO1, USP18, USP2, USP21, USP34, USP39, USP4, USP7, UTP11, UXS1, VAMP5, VAV1, VCAM1, VCAN, VCL, VDAC1, VEGFD, VEZF1, VGLL4, VIPR2, VLDLR, VNN1, VTN, VWF, WAS, WASF2, WASHC3, WDR26, WDR37, WDR45B, WDR70, WDR75, WDR77, WDR83OS, WEE1, WIF1, WIPF1, WNK1, WNT10B, WNT2, WNT2B, WNT5A, WNT5B, WWC1, WWP2, XAB2, XBP1, XPO1, XRCC1, XRCC3, XRCC6, YARS1, YBX3, YTHDC1, YWHAE, YWHAQ, ZAP70, ZBBX, ZBTB14, ZBTB16, ZBTB21, ZDHHC14, ZEB1, ZFP36, ZFP36L1, ZFYVE16, ZHX2, ZIC1, ZMAT3, ZMIZ1, ZNF217, ZNF304, ZNF347, ZNF451, ZNF521, ZNF529, ZNF564, ZNF597, ZNF600, ZNF638, ZNF701, ZNF704, ZNF706, ZNF771, ZNF839, ZPBP2, ZYX
